Gene lists read by software from the paper's tables and supplementary files (Rummagene). Names were converted to human gene symbols, whatever the organism studied; row order is not kept.

Genes (403): AARS2 ACTR1A ACTR5 ADAT2 AHCYL1 AKAP17A ALAD ALAS1 ALG13 AP2S1 ARID2 ATF7 ATP2A2 ATP5F1A ATP5F1C ATP5F1D ATP5F1E ATXN2L AZIN1 BAX BAZ1B BCL2 BCL2L1 BCS1L BECN1 BRAP BRD2 BRD4 BTAF1 CAD CARM1 CASP9 CASTOR2 CBFB CCNL1 CCNT1 CCS CDK5 CHCHD1 CHD9 CMTR1 CNOT4 CNOT6L CNOT7 CNOT9 COA5 COA6 COA7 COQ2 COX10 COX11 COX15 COX16 COX17 COX20 COX4I1 COX6B1 CRLS1 CSNK2A1 CSTF3 CTU1 CTU2 CYC1 CYCS DAP3 DARS2 DAZAP1 DCAF7 DCP2 DCPS DDX1 DDX23 DDX28 DDX3X DDX5 DHPS DIS3 DMAC1 DNAJC11 DNLZ DNTTIP1 DOHH DOLK DOT1L DPH1 DPH2 DPH3 DPH5 DPH6 DR1 DRAP1 DSTYK EARS2 EBF1 EDC4 EHMT2 EIF2AK4 EIF3A EIF3C EIF3H EIF3L EIF4G1 ELAVL1 ELP2 ERAL1 ERCC2 FARS2 FASTKD5 FBXO11 FBXW7 FECH FOXRED1 FUBP1 FURIN GADD45GIP1 GATB GATC GET3 GFM1 GMPPB GPI GPS2 GTPBP10 GTPBP6 GTPBP8 HAPSTR1 HARS2 HBS1L HECTD1 HEXIM1 HK2 HMBS HNRNPD HSD17B10 IDH3A ILF3 INTS12 IPMK IPO11 IPO13 IPPK ITFG2 KAT2A KDM1A KEAP1 KHSRP KICS2 KMT2E KPTN KTI12 LAMTOR2 LAMTOR3 LARP4B LARP7 LARS2 LIG3 LRPPRC LUC7L3 MALSU1 MAP3K4 MAPK14 MAPKAPK5 MARS2 MCAT MDH2 MED13L MED16 MED23 MED6 MED7 MEPCE METTL1 METTL17 MFN2 MIPEP MOCS3 MPI MRM2 MRPL10 MRPL11 MRPL13 MRPL14 MRPL15 MRPL17 MRPL2 MRPL20 MRPL23 MRPL28 MRPL30 MRPL33 MRPL36 MRPL37 MRPL38 MRPL4 MRPL40 MRPL41 MRPL43 MRPL44 MRPL46 MRPL51 MRPL52 MRPL53 MRPL54 MRPL57 MRPS10 MRPS12 MRPS14 MRPS16 MRPS17 MRPS18A MRPS18B MRPS18C MRPS2 MRPS21 MRPS22 MRPS23 MRPS25 MRPS27 MRPS30 MRPS33 MRPS34 MRPS35 MRPS5 MRPS6 MRPS7 MRPS9 MSI2 MTA2 MTERF4 MTG1 MTG2 MTIF2 MTMR9 MTO1 MTPAP NARS2 NCBP1 NDUFA1 NDUFA11 NDUFA13 NDUFA2 NDUFA9 NDUFAF1 NDUFAF8 NDUFB11 NDUFB4 NDUFB7 NDUFB8 NDUFB9 NDUFC1 NDUFS1 NDUFS5 NDUFV1 NELFB NFKB2 NFRKB NME6 NOA1 NONO NSUN2 ODR4 OTUB1 OXSR1 PABPC1 PAPOLA PARS2 PCBP2 PDHA1 PDHB PDSS2 PELO PET117 PGS1 PHB1 PIK3C3 PIM2 PLAGL2 PMAIP1 PNPT1 POLG POLG2 POLRMT PPM1D PRKAA1 PRKAB1 PRORP PRP4K PRUNE1 PTCD3 PTEN PTPMT1 PUM3 QRSL1 RAB5C RAB7A RACK1 RARS2 RBFA RCC1L RCE1 REXO2 RFT1 RHOA ROMO1 RPL17-C18orf32 RPL22 RPP21 RPS25 RPUSD4 RRAGA RTN4IP1 RUNX3 SARS2 SCAF8 SCO1 SCO2 SFXN1 SGF29 SHMT2 SKA2 SLC12A9 SLC2A1 SLC4A7 SLC7A1 SMARCA5 SMG7 SNRNP200 SNX27 SPPL2A SRM SRSF10 SRSF6 SSBP1 STRBP STT3A SUPV3L1 TACC3 TADA1 TADA2B TADA3 TAF13 TAF5L TAF6L TARS2 TBC1D5 TFAM TFB1M TFEB TIMM13 TIMMDC1 TMEM94 TNPO1 TOMM20 TOMM40 TP53 TRA2B TRIAP1 TRIR TRIT1 TRMT1 TRMT6 TRMT61A TRUB2 TSR3 TUFM TXN2 UBA5 UBAP1 UBAP2L UBE2G1 UBE3D UBXN7 UFL1 UHRF1 UMPS UQCRB UQCRC1 URM1 USP10 USP22 USP37 USP8 VARS2 VEZF1 VHL VPS16 VPS29 VPS35 VRK1 WDR24 WDR4 WDR59 YARS2 YBEY ZBTB18 ZC3H12A ZC3H14 ZCRB1 ZNF217 ZNF292 ZNF699 ZRANB1 ZRSR2
Column: 41467_2022_33137_MOESM7_ESM.csv--Gene; 41467_2022_33137_MOESM16_ESM.xlsx-Fig_1E-Gene
Caption: used to rank the genes using the CAMERA method. This validation CRISPR screen identified **3**  Supplementary Data 3

Genes (182): ABAT ABCC5 ABHD4 ACVR1B ADA AEN AK1 ALOX15B ANKRA2 APAF1 APP ATF3 BAIAP2 BAK1 BAX BLCAP BMP2 BTG1 BTG2 CASP1 CCND2 CCND3 CCNG1 CCNK CCP110 CD81 CD82 CDH13 CDK5R1 CDKN1A CDKN2A CDKN2AIP CDKN2B CEBPA CGRRF1 CLCA2 CSRNP2 CTSD CTSF CYFIP2 DCXR DDB2 DDIT3 DDIT4 DEF6 DGKA DNTTIP2 DRAM1 EI24 EPHA2 EPHX1 EPS8L2 ERCC5 F2R FAM162A FAS FBXW7 FGF13 FOS FOXO3 FUCA1 GADD45A GLS2 GM2A GPX2 HBEGF HEXIM1 HINT1 HMOX1 HRAS HSPA4L IER3 IER5 IFI30 IL1A INHBB IP6K2 IRAK1 ITGB4 JAG2 JUN KIF13B KLF4 KLK8 KRT17 LDHB LIF MAPKAPK3 MDM2 MKNK2 MXD1 MXD4 NDRG1 NHLH2 NINJ1 NOL8 NOTCH1 NUDT15 NUPR1 OSGIN1 PDGFA PERP PHLDA3 PIDD1 PITPNC1 PLK2 PLK3 PLXNB2 PMM1 POLH POM121 PPM1D PPP1R15A PRMT2 PROCR PTPN14 PTPRE RAB40C RAD9A RALGDS RAP2B RB1 RCHY1 RETSAT RGS16 RHBDF2 RNF19B RPL18 RPL36 RPS12 RPS27L RRAD RRP8 RXRA S100A10 S100A4 SAT1 SDC1 SERPINB5 SERTAD3 SESN1 SFN SLC19A2 SLC35D1 SLC3A2 SOCS1 SP1 SPHK1 ST14 STEAP3 STOM TAP1 TAX1BP3 TCHH TCN2 TGFA TGFB1 TM4SF1 TM7SF3 TNFSF9 TNNI1 TOB1 TP53 TP63 TPD52L1 TRAF4 TRAFD1 TRIB3 TSC22D1 TSPYL2 TXNIP UPP1 VAMP8 VDR VWA5A WRAP73 WWP1 XPC ZBTB16 ZFP36L1 ZMAT3 ZNF365
Column: 41467_2022_33137_MOESM16_ESM.xlsx-Fig_1F-Unnamed_1; 41467_2022_33137_MOESM8_ESM.xlsx-Figure_1F_HM_p53_Pathway_GSEA-RANK_IN_GENE_LIST
Caption: inhibitor. The most significantly depleted genes belong to the ribonucleoprotein complex pathway (Supplementary Data **4**)  Supplementary Data 4

Genes (129): AKAP17A BCAS2 CALR CD2BP2 CWC22 CWC25 CWC27 CWF19L1 DAZAP1 DDX23 DDX3X DDX5 DIS3L2 DYRK1A EIF2A EIF2AK4 EIF3B EIF3CL EIF3D EIF3F EIF3G EIF3J EIF3K EIF3L EIF3M FXR1 FXR2 G3BP1 G3BP2 GRSF1 HEXIM1 HNRNPA1 HNRNPA2B1 HNRNPC HNRNPD HNRNPF HNRNPK HNRNPU IGF2BP1 IK ILF2 ILF3 ISY1 JMJD6 LARP4 LARP4B LARP7 LSM1 LSM2 LSM3 LSM4 LSM6 LUC7L2 LUC7L3 MCRS1 MEPCE MRPL16 MRPL22 MRPL24 MRPL3 MRPL35 MRPL42 MRPL45 MRPL48 MRPL49 MRPS11 MRPS15 MSI2 MTRFR NPM1 NSUN3 NSUN4 NUFIP2 PIH1D1 PNN PPIH PRP4K PRPF38B PRPF4 PTGES3 RBM12 RBM28 RBM42 RBM5 RHEB RPL11 RPL14 RPL18A RPL22 RPL34 RPL36AL RPL38 RPL41 RPL5 RPP25L RPS25 RPS29 RPS4Y1 RPS7 SART1 SF1 SF3A1 SF3A3 SF3B1 SF3B5 SF3B6 SMG5 SMG7 SND1 SNRNP200 SNRNP70 SNRPA SNRPB2 SRP72 SYNCRIP TIA1 TIAL1 TOP2B TRA2B UPF2 WBP4 WDR37 WRAP53 YBX1 ZC3H14 ZCCHC8 ZFP36 ZFP36L1 ZNF830
Column: 41467_2022_33137_MOESM16_ESM.xlsx-Fig_1F-Unnamed_9; 41467_2022_33137_MOESM8_ESM.xlsx-Figure_1F_RNP_Complex_GSEA-SYMBOL_1
Caption: inhibitor. The most significantly depleted genes belong to the ribonucleoprotein complex pathway (Supplementary Data **4**)  Supplementary Data 4

Genes (72): ADM AK4 ALDOA ALDOC AMPD3 ANKZF1 B3GALT6 BCL2 BHLHE40 BNIP3L BTG1 CCNG2 CDKN1C CHST2 CITED2 DDIT4 DUSP1 EFNA3 ENO1 ENO2 ENO3 ERO1A ETS1 FAM162A FOS GAA GAPDH GBE1 GPI HACL2 HK1 HK2 HMOX1 IDS ISG20 JMJD6 JUN KDM3A KLHL24 LDHA MT1E MT2A MXI1 NDRG1 NDST1 NFIL3 P4HA1 P4HA2 PAM PDK3 PFKFB3 PFKL PFKP PGK1 PGM1 PGM2 PNRC1 PPP1R15A PRKCA PYGM RBPJ RRAGD SAP30 SLC25A1 SLC2A1 SLC2A3 SLC6A6 TNFAIP3 TPI1 VEGFA WSB1 ZFP36
Column: 41467_2022_33137_MOESM16_ESM.xlsx-Fig_4D-RANK_IN_GENE_LIST; 41467_2022_33137_MOESM16_ESM.xlsx-Fig_S4A-RANK_IN_GENE_LIST; 41467_2022_33137_MOESM12_ESM.xlsx-SF4A_Combo_over_Ro_HYPOXIA_GSEA-RANK_IN_GENE_LIST; 41467_2022_33137_MOESM11_ESM.xlsx-SF4A_Combo_vs_Ro_Hypoxia_GSEA-RANK_IN_GENE_LIST
Caption: is the MYC genes signature (Fig. 4F, G, Supplementary Fig. 4C and Supplementary Data **8**)  Supplementary Data 8

Genes (56): C1QBP CAD CDC20 CDC45 CDK2 CDK4 CTPS1 DDX18 DDX21 DEK DUT EIF1AX EIF2S2 EIF3J ERH ETF1 H2AZ1 HNRNPA3 HNRNPU HPRT1 HSPE1 IARS1 IFRD1 ILF2 LDHA MCM4 MCM6 MCM7 NME1 NOLC1 NOP56 ODC1 PA2G4 PCNA PGK1 PRPS2 PSMA2 PSMD1 PSMD7 RAN RANBP1 RFC4 RPL6 RRM1 RRP9 SNRPD1 SNRPG SRPK1 SRSF3 SSBP1 SYNCRIP TOMM70 TRA2B TYMS USP1 XPOT
Column: 41467_2022_33137_MOESM16_ESM.xlsx-Fig_4F-RANK_IN_GENE_LIST; 41467_2022_33137_MOESM12_ESM.xlsx-Fig4F_Combo_vs_Ro_MYCV1_GSEA-RANK_IN_GENE_LIST
Caption: is the MYC genes signature (Fig. 4F, G, Supplementary Fig. 4C and Supplementary Data **8**)  Supplementary Data 8

Genes (199): ABCE1 ACP1 AIMP2 AP3S1 APEX1 BUB3 C1QBP CAD CANX CBX3 CCNA2 CCT2 CCT3 CCT4 CCT5 CCT7 CDC20 CDC45 CDK2 CDK4 CLNS1A CNBP COPS5 COX5A CSTF2 CTPS1 CUL1 CYC1 DDX18 DDX21 DEK DHX15 DUT EEF1B2 EIF1AX EIF2S1 EIF2S2 EIF3B EIF3D EIF3J EIF4E EIF4G2 EIF4H EPRS1 ERH ETF1 EXOSC7 FAM120A FBL G3BP1 GLO1 GNL3 GOT2 GSPT1 H2AZ1 HDAC2 HDDC2 HDGF HNRNPA1 HNRNPA2B1 HNRNPA3 HNRNPC HNRNPD HNRNPR HNRNPU HPRT1 HSP90AB1 HSPD1 HSPE1 IARS1 IFRD1 ILF2 IMPDH2 KARS1 KPNA2 KPNB1 LDHA LSM2 LSM7 MAD2L1 MCM2 MCM4 MCM5 MCM6 MCM7 MRPL23 MRPL9 MRPS18B MYC NAP1L1 NCBP1 NCBP2 NDUFAB1 NHP2 NME1 NOLC1 NOP16 NOP56 NPM1 ODC1 ORC2 PA2G4 PABPC1 PABPC4 PCBP1 PCNA PGK1 PHB1 PHB2 POLD2 POLE3 PPIA PPM1G PRDX3 PRDX4 PRPF31 PRPS2 PSMA1 PSMA2 PSMA4 PSMA6 PSMA7 PSMB2 PSMB3 PSMC4 PSMC6 PSMD1 PSMD14 PSMD3 PSMD7 PSMD8 PTGES3 PWP1 RACK1 RAD23B RAN RANBP1 RFC4 RNPS1 RPL14 RPL18 RPL22 RPL34 RPL6 RPLP0 RPS10 RPS2 RPS3 RPS5 RPS6 RRM1 RRP9 RSL1D1 RUVBL2 SERBP1 SET SF3A1 SF3B3 SLC25A3 SMARCC1 SNRPA SNRPA1 SNRPB2 SNRPD1 SNRPD2 SNRPD3 SNRPG SRM SRPK1 SRSF1 SRSF2 SRSF3 SRSF7 SSB SSBP1 STARD7 SYNCRIP TARDBP TCP1 TFDP1 TOMM70 TRA2B TRIM28 TUFM TXNL4A TYMS U2AF1 UBA2 UBE2E1 UBE2L3 USP1 VBP1 VDAC1 VDAC3 XPO1 XPOT XRCC6 YWHAE YWHAQ
Column: 41467_2022_33137_MOESM16_ESM.xlsx-Fig_4G-RANK_IN_GENE_LIST; 41467_2022_33137_MOESM16_ESM.xlsx-Fig_S4C-Unnamed_2; 41467_2022_33137_MOESM12_ESM.xlsx-Fig4G_Combo_vs_591_MYC_V1_GSEA-RANK_IN_GENE_LIST; 41467_2022_33137_MOESM12_ESM.xlsx-SF4D_DMSO_Combo_wMYC_V1_HM_GSEA-RANK_IN_GENE_LIST
Caption: is the MYC genes signature (Fig. 4F, G, Supplementary Fig. 4C and Supplementary Data **8**)  Supplementary Data 8

Genes (5): CCNB1 CDK4 CHEK1 MDM2 RAD51
Column: 41467_2022_33137_MOESM16_ESM.xlsx-Fig_4H-mRNA_expression_levels_from_RNA-Seq_data_in_Fig_4A

Genes (1491): AAGAB ABHD10 ABHD17B ABHD3 ABI2 ABRAXAS1 ACADM ACAP2 ACBD7 ACSL3 ACSL4 ACSS1 ACTR2 ACTR3 ADAR ADARB1 ADD2 ADD3 ADGRA2 ADH5 ADI1 ADO AEBP2 AFF4 AGFG1 AGGF1 AGO1 AGPAT5 AGPS AIMP1 AK3 AK4 AKAP11 AKT3 ALAD ALDH5A1 ALDH9A1 ALDOC ALG2 AMBRA1 AMD1 AMMECR1 ANAPC1 ANAPC13 ANAPC16 ANAPC4 ANGEL2 ANKIB1 ANKRD13A ANO6 ANP32E ANXA4 ANXA5 ANXA7 AP1AR AP1G1 AP2B1 AP2M1 AP3B1 AP3M1 AP3S1 APH1A API5 APLP2 APPBP2 APPL1 APPL2 AREL1 ARF1 ARF3 ARF6 ARFGEF2 ARFIP1 ARHGAP19 ARHGEF12 ARHGEF6 ARHGEF9 ARID2 ARL1 ARL14EP ARL2BP ARL4A ARL6IP1 ARL6IP5 ARL8B ARLN ARMC8 ARMCX3 ARNT ARPC5 ARPP19 ASAH1 ASAP1 ASXL2 ATAD1 ATAD2 ATF2 ATF6 ATF7 ATG5 ATP11B ATP13A3 ATP1B3 ATP2A2 ATP2B1 ATP5MG ATP6AP1 ATP6AP2 ATP6V0A1 ATP6V0A2 ATP6V1C1 ATP6V1D ATP6V1G1 ATP6V1H ATPAF1 ATXN1 ATXN10 ATXN1L AZI2 AZIN1 B3GALNT2 B4GALT1 BACH1 BACH2 BAG2 BAZ1A BBX BCAT1 BCKDHB BCL10 BCL2 BCL2L13 BCLAF1 BFAR BICD2 BIRC2 BIRC6 BLOC1S6 BLTP3A BNIP3L BPNT1 BPNT2 BRAP BTBD1 BTF3L4 BTG1 BZW1 C11orf58 C1QBP C1orf74 C21orf91 C22orf39 C5orf15 C5orf24 C6orf89 C8orf33 CAAP1 CAB39 CABLES2 CALCOCO2 CALM1 CALU CAMK2D CANX CAPRIN1 CAPZA1 CASP2 CAST CBFA2T2 CBFB CBLB CBLL1 CBX3 CBX5 CCDC117 CCDC43 CCDC47 CCDC50 CCDC71 CCDC71L CCDC97 CCNB1IP1 CCND1 CCNG1 CCNG2 CCNI CCNT1 CCNT2 CCP110 CD164 CD2AP CD47 CD48 CDC40 CDC42 CDC42SE2 CDC50A CDC5L CDC7 CDC73 CDCA7 CDCA7L CDK14 CDK17 CDK2 CDK2AP1 CDS2 CEBPG CEBPZOS CELF1 CELF2 CENPF CENPH CENPK CENPL CEP104 CEP128 CEP170 CEP20 CEP350 CEP41 CEP57 CEP68 CEP70 CETN2 CFAP97 CGGBP1 CHAMP1 CHCHD3 CHD2 CHD6 CHMP1B CHMP2B CHP1 CHRAC1 CHSY1 CHUK CHURC1 CISD1 CITED2 CLASP1 CLCN3 CLEC2D CLIC4 CLN5 CLNS1A CLSTN1 CNBP CNN2 CNOT11 CNOT6 CNOT6L CNPPD1 CNST CNTRL COCH COMMD4 COMMD9 COPS2 COPS3 COPS8 COPZ1 COX15 COX18 COX7C CPOX CPSF6 CPT1A CRCP CREB1 CREBL2 CRLF3 CRNKL1 CRTAP CRYBG1 CS CSDE1 CSNK2A2 CSTF2T CTPS2 CTSC CTSO CUL4A CUL4B CUX1 CYCS CYLD CYRIB CYTIP DARS2 DAZAP2 DBNL DCAF12 DCAF7 DCK DCP1A DCP2 DCTN4 DCTN5 DCTN6 DCTPP1 DCUN1D4 DDA1 DDB1 DDHD2 DDX19A DDX3X DDX3Y DDX5 DDX6 DELE1 DENND11 DENND4A DENND5B DENND6A DENR DESI2 DFFA DHFR DHRS7 DHX15 DHX40 DLD DLST DNAAF10 DNAAF5 DNAJB12 DNAJB6 DNAJB9 DNAJC10 DNAJC15 DNAJC19 DNAJC5 DNM1L DPF2 DPY19L1 DPYSL2 DR1 DRAM2 DSCC1 DSTN DTL DTX3L DUSP16 DVL2 DVL3 DYM DYNLL2 E2F4 EAF1 EAF2 EBF1 ECT2 EDC3 EDEM1 EDEM3 EEF1A1 EEF2K EFCAB14 EFR3A EGLN1 EIF1AX EIF2AK3 EIF2B1 EIF2S1 EIF2S3 EIF3H EIF4B EIF4EBP2 EIF4ENIF1 EIF4G2 EIF4H ELAPOR1 ELAVL1 ELF1 ELMOD2 ELOC ELOVL5 ELOVL6 ELP1 EMC1 ENOPH1 ENSA ENY2 EP300 EPB41L2 EPM2A EPS15 ERAP2 ERC1 ERLIN2 ERMP1 ERO1A ERP44 ESYT1 ESYT2 ETNK1 EVI2A EXOC4 EYA3 FAABTP FADS1 FAF2 FAM107B FAM114A2 FAM20B FAM234B FAM8A1 FAM91A1 FANCD2 FANCF FANCI FAR1 FAU FBXL3 FBXO11 FBXO28 FBXW11 FBXW2 FBXW8 FEN1 FEZ2 FIP1L1 FKBP5 FLI1 FLOT2 FNDC3A FNTA FOXJ3 FOXK2 FOXN3 FOXO3 FOXRED2 FTO FUBP3 FYTTD1 GAB1 GABPA GALNT1 GALNT7 GANC GAPVD1 GATAD1 GATD1 GCLC GFPT1 GGPS1 GHITM GINS1 GINS3 GINS4 GIT2 GLCCI1 GLO1 GLS GLUD1 GLUL GMCL1 GMFB GNA13 GNB5 GNE GNL3L GNPNAT1 GOLM1 GOLM2 GOLT1B GOPC GOSR1 GPALPP1 GPATCH2L GPD2 GPHN GPI GPKOW GPN3 GRPEL2 GRSF1 GSK3B GSPT1 GSR GSTCD GTF2A1 GTF2A2 GTF2F2 GTF2H3 GTF3C2 GTF3C3 GTF3C4 GTPBP3 GUF1 GXYLT1 GZF1 H2AZ2 HACD2 HACD3 HAUS2 HAUS5 HAUS6 HBP1 HBS1L HCFC1 HDAC2 HDAC9 HDGFL3 HDHD2 HELZ HES6 HEXIM1 HIBADH HIF1AN HINT1 HINT3 HIP1 HIP1R HIPK1 HIPK2 HIVEP1 HIVEP2 HJURP HLA-DPB1 HLCS HLTF HMG20A HMGB2 HMGB3 HMGN4 HNRNPA0 HNRNPA1 HNRNPA3 HNRNPC HNRNPD HNRNPDL HNRNPH3 HNRNPU HP1BP3 HPRT1 HPS3 HPS5 HSBP1 HSDL1 HSF2 HSP90AA1 HSP90AB1 HSPA13 HSPA14 HSPA4 HSPA5 HYCC1 HYOU1 IBTK ICMT IDE IFNAR2 IGF2BP1 IGF2BP3 IKZF1 IKZF2 IKZF5 INPP4A INPP5D INSIG1 INSIG2 INSR INTS13 INTS2 INTS7 IPO5 IPO7 IPO9 IQCB1 IREB2 IRF2BP2 IRF4 IRF8 ISCA1 ITCH ITGA3 ITGB1 ITM2B ITPR2 ITPRID2 JKAMP JMJD1C KAT6A KCNMB2 KCNQ5 KCTD10 KCTD2 KCTD20 KCTD3 KCTD9 KDELR1 KDM3B KDM5A KDM7A KHDRBS1 KIAA1143 KICS2 KIDINS220 KIF11 KIF2A KLHDC10 KLHL24 KLHL6 KLHL8 KLHL9 KMT5B KPNA1 KPNA3 KPNA4 KRAS KYAT3 LAMP2 LAMTOR3 LANCL1 LAPTM5 LARP4 LBR LCP1 LDAH LDLRAD3 LEMD3 LEPROT LHFPL6 LIG3 LIMS1 LIN54 LIN9 LMAN1 LMBR1 LMO4 LNPK LNX2 LONP2 LPXN LRBA LRRC42 LRRC57 LRRC58 LRRC59 LSM14A LSM5 LSM8 LYRM1 LYRM4 LYRM7 LZTFL1 MACIR MACO1 MAEA MAGT1 MALT1 MAN1A1 MAP1B MAP1LC3B MAP2K4 MAP2K5 MAP3K1 MAP4K4 MAPK1 MAPK14 MAPK1IP1L MAPK6 MAPKAP1 MAPKAPK5 MARCHF5 MARCHF7 MARCKS MARCKSL1 MARK2 MARS2 MATR3 MAVS MBD6 MBNL1 MCFD2 MCM4 MCMBP MCU MCUR1 MDM2 MECP2 MED1 MED13 MED13L MED14 MED21 MED4 MED8 MED9 MEF2A MESD METAP1 METTL9 MEX3C MFAP3 MGAT5 MIA2 MIB1 MICU2 MIOS MIS18BP1 MKKS MKLN1 MKRN1 MKRN2 MLEC MLLT10 MLLT11 MMADHC MMD MMGT1 MOCS2 MRM2 MRPL17 MRPL19 MRPL30 MRPL42 MRPL47 MRPL50 MRPL9 MRPS10 MRPS14 MRPS16 MRPS27 MRPS35 MRRF MRS2 MS4A1 MSL3 MSN MTAP MTDH MTF2 MTMR6 MTO1 MTR MTREX MX1 MXI1 MYB NAA25 NAA50 NACA NACA2 NAP1L1 NAP1L4 NARS1 NBN NCAPD3 NCAPH NCBP3 NCOA3 NCOA4 NCOR1 NCR3LG1 NCSTN NDFIP1 NDUFA10 NDUFA5 NECAP1 NEK7 NEK9 NEMP1 NEMP2 NETO2 NFKBIB NFX1 NFYB NIFK NIN NIPA1 NIPSNAP1 NIPSNAP3A NKIRAS2 NMD3 NMI NNT NOC3L NOLC1 NONO NOP14 NOP58 NOTCH2 NPEPPS NPL NPLOC4 NRAS NREP NSD2 NSF NSUN4 NT5DC1 NUCKS1 NUDCD2 NUDT19 NUDT21 NUDT5 NUFIP1 NUFIP2 NUMB NUP153 NUP155 NUP214 NUP43 NUP58 NUP62CL NUS1 NVL OBI1 OPA1 OSBPL8 OSBPL9 OSTC OTULIN OXR1 PAFAH1B2 PAICS PAIP2 PAK2 PAPOLA PAQR8 PARP11 PATL1 PATZ1 PBRM1 PCGF5 PCLAF PCMT1 PCMTD2 PCNP PCNX4 PDCD7 PDE12 PDE4A PDE7A PDK1 PDPR PDS5A PDS5B PEG10 PELI1 PELI2 PEX19 PFAS PGGT1B PGK1 PGM2 PGM3 PGRMC1 PHACTR4 PHC2 PHF10 PHF20 PHF3 PHF5A PHF6 PHF8 PHIP PI4K2B PIGH PIGX PIK3AP1 PIK3CG PIK3IP1 PIP4K2B PIP5K1A PITHD1 PITPNA PITPNB PJA2 PKM PKNOX1 PLAGL2 PLEKHA2 PLEKHB2 PLPBP PLRG1 PMAIP1 PMF1 PNMA2 PNMA8A PNPO PNRC2 POFUT1 POGK POGLUT1 POLE3 POLR1A POLR1B POLR1D POLR1F POLR2C POM121C POMP POU2F1 PPA1 PPAT PPHLN1 PPIG PPIP5K2 PPM1A PPM1D PPM1E PPM1H PPM1L PPP1CB PPP1R15B PPP1R2 PPP2CB PPP2R5E PPP3CB PPP3R1 PPP4R3A PPP6C PPP6R3 PRCP PRDM2 PRDX2 PREPL PRKAR1A PRKAR2A PRKCA PRKD3 PRKRA PRMT3 PRNP PRPF38A PRPF38B PRPF40A PRPS1 PRR11 PRRC1 PRRC2C PSEN1 PSIP1 PSMB4 PSME3 PSME3IP1 PSMF1 PTAR1 PTBP3 PTDSS1 PTEN PTP4A2 PTPN11 PTPN9 PTPRC PUDP PUM1 PUM2 PUS1 PUS7 PXK PYCR2 QDPR QKI RAB10 RAB11A RAB11FIP1 RAB14 RAB18 RAB1A RAB21 RAB29 RAB2A RAB2B RAB3GAP1 RAB3GAP2 RAB3IP RAB5A RAB5C RAB8B RABGAP1L RABIF RABL3 RAC1 RACGAP1 RAD1 RAD17 RAD18 RAD50 RAD51AP1 RALGAPB RALGPS2 RANBP2 RANBP6 RAP1B RAP1GDS1 RAP2C RAPGEF6 RBBP4 RBBP5 RBBP9 RBL2 RBM12 RBM18 RBM27 RBM3 RBM7 RBM8A RBMX RBPJ RCBTB1 RCHY1 RCN2 RCOR1 RCOR3 RDX RECQL REEP5 REPS1 RESF1 REXO5 RFC1 RFC3 RFWD3 RFX7 RHBDD1 RHOA RIDA RIMOC1 RIMS3 RLIM RMDN1 RMND5A RMP64 RNF114 RNF13 RNF14 RNF146 RNF149 RNF187 RNF2 RNF38 RNF41 RNF44 RNF6 RNGTT RNMT RP2 RPL13 RPL15 RPL22 RPL23A RPL27A RPL31 RPL32 RPL37 RPP14 RPRD1A RPRD1B RPRD2 RPS23 RPS3 RPS3A RPS6KA3 RPUSD4 RRAGD RRM2 RRM2B RRP1B RSBN1 RSL1D1 RSL24D1 RSRC2 RTCB RTF1 RTN3 RTN4 RUNX3 RWDD1 RYBP RYK S100PBP SACM1L SACS SARS1 SBNO1 SCAF11 SCAF8 SCAMP1 SCD SCOC SCP2 SCYL2 SDCBP SDE2 SDHC SEC14L1 SEC22B SEC24A SEC62 SECISBP2L SEH1L SEL1L SEL1L3 SELENOF SELENOI SELENOS SELENOT SENP5 SEPHS1 SEPTIN11 SEPTIN2 SEPTIN6 SEPTIN8 SERBP1 SERINC1 SERINC3 SERP1 SERPINB1 SESN1 SET SETD2 SETD7 SF3A1 SFXN1 SGPL1 SGPP1 SH3BGRL SH3BGRL3 SH3GLB1 SH3GLB2 SH3PXD2A SHMT2 SHOC2 SIAH2 SINHCAF SIRT1 SKA2 SKAP2 SKIC3 SKP1 SKP2 SLC16A1 SLC25A12 SLC25A15 SLC25A23 SLC25A24 SLC25A30 SLC25A32 SLC25A4 SLC25A40 SLC30A5 SLC30A6 SLC33A1 SLC35B2 SLC35B4 SLC35E1 SLC38A1 SLC39A6 SLC39A8 SLC39A9 SLC6A6 SLFN11 SLU7 SMAD2 SMAD4 SMAD9 SMAP1 SMARCA2 SMARCA5 SMARCC1 SMARCD1 SMARCD2 SMARCE1 SMC1A SMC2 SMG1 SMG6 SMIM14 SMIM15 SMNDC1 SMU1 SNAP23 SNAPC3 SNRNP27 SNRNP48 SNRPB2 SNRPD1 SNRPE SNX1 SNX10 SNX11 SNX12 SNX14 SNX30 SNX5 SOAT1 SOCS4 SON SORL1 SORT1 SOS2 SP1 SP3 SPCS2 SPCS3 SPG21 SPRYD7 SPTBN1 SPTSSA SQSTM1 SREK1 SRGAP2 SRGN SRI SRP14 SRP68 SRP9 SRPK1 SRSF1 SRSF2 SRSF3 SRSF4 SRSF7 SSBP2 SSBP3 SSR1 SSR2 SSR3 SSX2IP ST13 STAC3 STAMBP STAT1 STAT6 STAU2 STEEP1 STK17B STK26 STK38L STK4 STMP1 STRAP STS STX7 SUCO SUDS3 SUGT1 SUMO2 SUMO3 SURF4 SUZ12 SWAP70 SYNCRIP SYPL1 SZRD1 TAB2 TAF1 TAF2 TAF9B TAP1 TASOR TATDN3 TAX1BP1 TBC1D1 TBC1D5 TBL1XR1 TCEA1 TCF12 TDG TENT2 TERF2 TERF2IP TES TESK2 TFAM TFDP1 TFRC TGOLN2 THAP11 THAP5 THUMPD1 TIMP2 TIPIN TIPRL TLCD5 TM7SF3 TM9SF3 TMBIM1 TMCO1 TMED10 TMED3 TMED4 TMED7 TMEM106B TMEM106C TMEM123 TMEM127 TMEM131 TMEM161B TMEM164 TMEM167A TMEM167B TMEM170A TMEM185B TMEM209 TMEM219 TMEM230 TMEM245 TMEM248 TMEM258 TMEM263 TMEM39A TMEM59 TMEM69 TMEM87B TMEM97 TMPO TMX3 TNFRSF17 TNKS TNKS2 TNPO1 TNRC18 TOB2 TOM1 TOMM20 TOMM7 TOX4 TP53INP1 TP63 TPD52 TPD52L2 TPGS2 TPM4 TPP1 TPR TRAF3 TRAK1 TRAM2 TRANK1 TRIM13 TRIM14 TRIM25 TRIM32 TRIM33 TRIM37 TRIM38 TRIO TRMT1L TRMT2B TRMT61B TRNAU1AP TRPM7 TSEN34 TSLIG3A TSNAX TSPAN31 TTC3 TTC31 TTI1 TUBB TUBB4A TUBGCP3 TVP23B TXNRD1 TYW1 U2SURP UBA2 UBA3 UBA52 UBA6 UBAP2 UBE2B UBE2D2 UBE2D3 UBE2E1 UBE2E3 UBE2G1 UBE2G2 UBE2H UBE2I UBE2J1 UBE2K UBE2L6 UBE2N UBE2R2 UBE2T UBE2Z UBFD1 UBN1 UBQLN1 UBQLN2 UBXN2A UBXN2B UCHL5 UFL1 UGGT1 UGP2 UHMK1 UHRF1 UMAD1 UNC119B UPF2 UQCRB URI1 USP1 USP12 USP13 USP3 USP30 USP32 USP33 USP34 USP8 USPL1 UTP14C UVRAG VAMP2 VAMP4 VANGL2 VAPA VCF1 VCL VDAC1 VDAC2 VEZF1 VGLL4 VHL VKORC1L1 VMA21 VPS26A VPS4B VTA1 VWA8 WASHC4 WDFY1 WDHD1 WDR33 WDR36 WDR41 WDR48 WDR76 WDR77 WDR82 WDR89 WEE1 WIPF1 WIPF2 WNK1 XPO4 XPO7 XPR1 YEATS4 YTHDC1 YWHAG YWHAQ YWHAZ ZBED4 ZBTB11 ZBTB26 ZBTB33 ZBTB35 ZC3H11A ZC3H13 ZC3HAV1 ZCCHC10 ZCCHC3 ZCCHC8 ZDHHC20 ZDHHC6 ZDHHC9 ZFAND1 ZFAND3 ZFR ZKSCAN5 ZKSCAN8 ZMAT3 ZMYM2 ZMYM4 ZMYND11 ZNF106 ZNF24 ZNF277 ZNF281 ZNF317 ZNF326 ZNF33A ZNF45 ZNF468 ZNF473 ZNF512 ZNF664 ZNF770 ZSCAN29 ZSCAN9 ZWILCH
Column: 41467_2022_33137_MOESM16_ESM.xlsx-Fig_6D-Unnamed_0; 41467_2022_33137_MOESM13_ESM.csv--Gene_Name
Caption: To evaluate whether GSK-5**9**  Supplementary Data 9

Genes (6): BAX CDK4 E2F1 MDM2 RB1 TP53
Column: 41467_2022_33137_MOESM16_ESM.xlsx-Fig_S2C-mRNA_expression

Genes (85): ANP32E ATAD2 AURKA BARD1 BRCA1 BRCA2 CCNB2 CCNE1 CCP110 CDC20 CDC25A CDK4 CHEK1 CSE1L CTPS1 DCTPP1 DEK DONSON DSCC1 DUT EXOSC8 GINS1 GINS3 GINS4 H2AX H2AZ1 HELLS HMGA1 HMGB3 ING3 MCM3 MCM4 MCM6 MCM7 MELK MLH1 MMS22L MSH2 MTHFD2 NME1 NOLC1 NOP56 PA2G4 PAICS PCNA PHF5A PLK1 PMS2 POLA2 POLD3 PRIM2 PRKDC PSMC3IP RAD1 RAD50 RAD51AP1 RAD51C RAN RANBP1 RFC2 RFC3 RNASEH2A RPA2 RPA3 RRM2 SLBP SMC3 SMC4 SMC6 SPAG5 SPC25 STMN1 SYNCRIP TCF19 TIMELESS TIPIN TMPO TRA2B TRIP13 UBE2S UBE2T UBR7 UNG USP1 WEE1
Column: 41467_2022_33137_MOESM16_ESM.xlsx-Fig_S4B-Unnamed_1; 41467_2022_33137_MOESM12_ESM.xlsx-SF4C_Combo_over_Ro_wE2F_HM_GSEA-RANK_IN_GENE_LIST
Caption: is the MYC genes signature (Fig. 4F, G, Supplementary Fig. 4C and Supplementary Data **8**)  Supplementary Data 8

Genes (59): ABHD4 ADA AK1 BTG1 BTG2 CCNG1 CCP110 CDKN2AIP COQ8A CTSF DCXR DDIT4 DEF6 DNTTIP2 EPHX1 EPS8L2 FAM162A FDXR FOS GADD45A GM2A H1-2 H2AJ HBEGF HEXIM1 HMOX1 IER5 JAG2 JUN MKNK2 MXD1 MXD4 NDRG1 NINJ1 PCNA PDGFA PHLDA3 PIDD1 PLXNB2 PPP1R15A PRMT2 RAB40C RAD51C RALGDS RPL36 RXRA SAT1 SERTAD3 SLC3A2 SLC7A11 SOCS1 ST14 TGFB1 TNFSF9 TOB1 TRIB3 TXNIP ZFP36L1 ZMAT3
Column: 41467_2022_33137_MOESM11_ESM.xlsx-Fig4D_Combo_vs_Ro_P53_GSEA-RANK_IN_GENE_LIST
Caption: 0.01 and > 20 genes (Fig. 4C, D, Supplementary Fig. 4A and Supplementary Data **7**)  Supplementary Data 7

Paper: PMC9515221
